Paper: PMC12875927
Source: Rummagene, which extracts columns of genes from supplementary tables. Genes are given as human symbols even where the study used another organism, and not in the table's order.

Column: fphys-17-1770955.nxml-TABLE_2-Gene_symbol
Genes (6): YWHAZ, SLC4A9, CALB1, SLC4A4, ITPR3, SPP1
